Paper: PMC7024334
Gene lists read by software from the paper's tables and supplementary files (Rummagene). Names were converted to human gene symbols, whatever the organism studied; row order is not kept.

Column: molecules-25-00367.nxml--Mediator_Classification
Caption: Supplementary Table S1 and the levels in the DMSO containing control cultures presented in **Table 1**  The effects of thalidomide, lenalidomide, and pomalidomide on TLR (Toll like receptor) 4 -induced release of soluble mediators by normal monocytes derived from healthy individuals. The data are presented as the median and range of the levels detected in culture supernatants. Fifteen healthy individuals were examined. The Wilcoxon test for paired samples was used for the statistical analyses (n.s., not significant). Unless otherwise stated all concentrations are given as pg/mLChemokinesCCL1CCL2CCL3CCL4CCL7CXCL1CXCL10InterleukinsIL1βIL1RAIL6IL8/CXCL8IL10Other mediatorsMMP9TNFα
Genes (10): CCL1 CCL2 CCL3 CCL4 CCL7 CXCL1 CXCL10 IL10 IL6 MMP9
